Gene lists read by software from the paper's tables and supplementary files (Rummagene). Names were converted to human gene symbols, whatever the organism studied; row order is not kept.

Genes (7): STAT4, STAT2, STAT1, STAT6, STAT5A, STAT5B, STAT3
Column: medi-102-e32972.nxml--TLR
Caption: analysis also demonstrated a significant association between STAT5B and gene biomarkers in BRCA (Table **4**)  Correlation analysis between STAT5B and gene biomarkers of immune cells in BRCA (TIMER)CorCD8 + T cellCD8BT cell (general)CD3ECD2B cellCD79AMonocyteCD115(CSF1R)TAMCD68IL10M1 macrophageIRF5COX2(PTGS2)M2 macrophageVSIG4MS4A4ANeutrophilsCD11b (ITGAM)CCR7Natural killer cellKIR2DL3KIR2DL4KIR3DL1KIR3DL2KIR3DL3KIR2DS4Dendritic cellHLA-DQB1HLA-DRAHLA-DPA1BDCA-1(CD1C)BDCA-4(NRP1)CD11c (ITGAX)Th1STAT4STAT1IFN-g (IFNG)TNF-a (TNF)Th2STAT6STAT5AIL13TfhIL21Th17IL17ATregCCR8STAT5BTGFb (TGFB1)T cell exhaustionCTLA4LAG3TIM-3 (HAVCR2)GZMB

Genes (32): CTLA4, LAG3, STAT4, KIR2DL4, CD8B, IRF5, VSIG4, HLA-DQB1, KIR2DL3, HLA-DRA, STAT6, KIR2DS4, STAT5B, CCR7, IL21, IL10, CD68, IL17A, CD3E, MS4A4A, KIR3DL3, KIR3DL2, STAT1, STAT5A, CD79A, STIM1, HLA-DPA1, GZMB, KIR3DL1, IL13, CD2, CCR8
Column: medi-102-e32972.nxml--Description

Paper: PMC9981440
